Paper: PMC12886575
Source: Rummagene, which extracts columns of genes from supplementary tables. Genes are given as human symbols even where the study used another organism, and not in the table's order.

Column: 43657_2025_Article_218.nxml-Table_1-Primer
Genes (5): EGFR, HIF1A, TP53, ESR1, AKT1

Column: 43657_2025_Article_218.nxml-Table_2-Targets
Genes (20): SIRT1, TNF, TP53, CDK1, EGFR, HIF1A, AKT1, PTGS2, ABCB1, HSP90AA1, CASP9, RELA, DNMT1, MCL1, ESR1, HNF4A, GSK3B, ESR2, MDM2, HDAC1
